Gene lists read by software from the paper's tables and supplementary files (Rummagene). Names were converted to human gene symbols, whatever the organism studied; row order is not kept.

Genes (8): CERS2 CERS3 CERS5 CERS6 GBA1 GLTP SGPL1 UGT2A1
Column: pgen.1000672.s005.xls-candidate_trait_summary-Gene
Caption: or near 23 of the genes demonstrate association p values of 10−4 or less (**Table S5**)  Signals over SNPs within candidate sphingolipid genes. Using a dataset of 624 SNPs within or near 40 genes encoding enzymes and transporters involved in pathways of sphingolipid metabolism, association results were extracted from both the single sphingolipid GWAS runs, or those with the matched metabolite ratios. In total 70 variants within and around 23 of these genes demonstrate p values of 10−4 or less, making them interesting targets for further study.(0.09 MB XLS)  Click here for additional data file

Genes (18): ABCA7 ACER1 ATP8B1 CERS2 CERS3 CERS6 CERT1 DEGS2 KDSR SGMS1 SGMS2 SGPL1 SMPD3 SPHK1 SPHK2 SPTLC1 SPTLC2 UGT2A1
Column: pgen.1000672.s005.xls-candidate_ratio_summary-Gene

Genes (21): ABCA7 ACER1 ATP8B1 CERS2 CERS3 CERS5 CERS6 CERT1 DEGS2 GBA1 GLTP KDSR SGMS1 SGMS2 SGPL1 SMPD3 SPHK1 SPHK2 SPTLC1 SPTLC2 UGT2A1
Column: pgen.1000672.s005.xls-Gene_Codes-Gene_Code; pgen.1000672.s005.xls-candidates_and_associated_vars-ABCA7

Paper: PMC2745562
